Paper: PMC13637192
Gene lists read by software from the paper's tables and supplementary files (Rummagene). Names were converted to human gene symbols, whatever the organism studied; row order is not kept.

Column: v1.xml-Table_2-Formulation_Code
Genes (7): F3 ATP5PF F9 F2 F5 F8 F7
